Paper: PMC11946354
Gene lists read by software from the paper's tables and supplementary files (Rummagene). Names were converted to human gene symbols, whatever the organism studied; row order is not kept.

Column: vetsci-12-00192.nxml-Table_2-Structure_Type
Genes (7): CASKIN2, FARS2, KCNN2, NKAIN3, RBFOX3, RUNX1T1, RWDD3

Column: vetsci-12-00192.nxml-Table_4-Trait
Genes (5): C2, DIO2, KCNN2, PLEKHM1, RUNX1T1
